Source: Rummagene, which extracts columns of genes from supplementary tables. Genes are given as human symbols even where the study used another organism, and not in the table's order.

Genes (122): ACVR1B, ANG, ANGPT1, ANGPTL4, AREG, AXL, BEX3, BMP2, BMP6, C3, CCL1, CCL13, CCL16, CCL2, CCL20, CCL24, CCL26, CCL3, CCL4, CCL5, CCL7, CCL8, CD55, CD9, CSF1, CSF2, CSF2RB, CST4, CTNNB1, CTSB, CXCL1, CXCL10, CXCL12, CXCL16, CXCL2, CXCL3, CXCL8, DKK1, EDN1, EGF, EGFR, EREG, ESM1, ETS2, FAS, FGF1, FGF2, FGF7, GDF15, GEM, GMFG, HGF, HMGB1, ICAM1, ICAM3, IGF1, IGFBP1, IGFBP2, IGFBP3, IGFBP4, IGFBP5, IGFBP6, IGFBP7, IL10, IL13, IL15, IL18, IL1A, IL1B, IL2, IL32, IL6, IL6ST, IL7, INHA, IQGAP2, ITGA2, ITPKA, JUN, KITLG, LCP1, MIF, MMP1, MMP10, MMP12, MMP13, MMP14, MMP2, MMP3, MMP9, NAP1L4, NRG1, PAPPA, PECAM1, PGF, PIGF, PLAT, PLAU, PLAUR, PTBP1, PTGER2, PTGES, RPS6KA5, SCAMP4, SELPLG, SEMA3F, SERPINB4, SERPINE1, SERPINE2, SPP1, TIMP2, TNF, TNFRSF10C, TNFRSF11B, TNFRSF1A, TNFRSF1B, TUBGCP2, VEGFA, VEGFC, VGF, WNT16, WNT2
Column: 11357_2025_1622_MOESM1_ESM.xlsx-Munka1-Gene

Paper: PMC12181611
